Paper: PMC11993713 (part 2 of 3)
Gene lists read by software from the paper's tables and supplementary files (Rummagene). Names were converted to human gene symbols, whatever the organism studied; row order is not kept.

Column: 41598_2025_96655_MOESM1_ESM.xlsx-S10-Table_S10_MR_results_of_the_discovery_blood_cis-eQTLs_and_Sepsis_outcomes_in_IVW_or_Wald_ratio_methods
Genes (2320): SERPINB8, GP1BA, PSIP1, CCNE2, LRRC4, INHBB, FXN, MANF, YARS1, CYB5R4, BSG, UGT2B28, LCN2, MAP3K6, DEFA4, GAD1, POLL, GNAQ, EFTUD2, MGA, RBL2, MAFK, S100A8, S1PR3, GPR42, ITGAE, AGPAT2, CSK, IL17D, PTGER2, CYP2C8, TANC2, KCNN4, SERPINB6, ADAMTS5, NETO2, PSMD12, CYB5D2, GYPB, TXNRD2, RGS12, MBOAT4, NCF1, TEP1, PLBD1, P4HA1, CERS6, TNFRSF9, PRKCE, MPO, EDN1, CD300E, CRIM1, IL6R, CD4, SRP19, CR1, CRISP3, SLC23A2, GPC1, ICAM2, PAPLN, PICK1, B3GAT1, KHK, KLC1, PF4V1, RTN3, ITPKB, CD47, PLEKHJ1, GRB14, CDK17, CD55, CD58, PRIM1, KCNIP4, TLR1, CD72, TNXB, NPC1, KLF4, IGFBP4, MAP3K14, HSD17B3, VHL, MAPKAPK5, PSMC6, HTR3B, ZNF211, MAP3K11, SELPLG, NDUFC2, STAT2, STAT5B, RNASE2, LST1, GCLC, PALB2, CYP27A1, DPYD, FKTN, PRKCSH, IFNG, IL15, PTP4A2, NPTX2, SLAMF6, RPS19, PADI4, HRH1, ALDH3A2, CD93, IKZF1, DAPK3, DNMT3B, HPN, PTPRM, GPR19, PARM1, IPO7, ICOSLG, UGDH, CPA5, PIK3R4, NID2, PSMD13, SIRT6, DHRS4L2, AQP10, CHST8, STX4, CSF1, SPSB2, SP3, SLC15A2, TRPC1, ALDH2, SLC4A8, ABCA13, SLC5A5, KLHL30, ACO1, ZSCAN25, STKLD1, FANCA, PTPRS, CSF3R, RORA, NAALAD2, RRM2B, CA13, CXCR4, IL40, KCNC4, AMY2B, MFGE8, NENF, CASP1, FCGRT, CSNK1A1, PEPD, KCNA2, FCER2, DLD, KDM1A, SYT15, IL33R, AKR1C1, SCN4B, TBP, BAZ2B, HABP4, CCR1, OXSR1, NPPA, ADAM12, CDC42BPG, MAPKAP1, APBA1, WNT10A, TMIGD2, IL12A, NGFR, CILK1, ASPH, IL4, ABHD16A, ABL2, CD83, ABO, SAP130, FDPS, KDM4C, TOB1, ZNF134, HSD17B11, FCRL5, KCNJ11, FNTA, GZMK, VIM, GADD45G, KLHL22, DHPS, IL23A, CPOX, IDH1, CD300LD, FTO, MBP, CYP2E1, SERPINB1, C1QA, CDH1, PDZD2, RPSA, SYT1, SDR42E1, GATA3, TSPAN5, ITPR3, PLGLB2, GPR160, ICAM3, VKORC1L1, GDF9, CCNT1, NEK6, CNP, HSPA5, CASP10, YES1, ABCC2, CHST11, RAMP3, PRKD3, ADAMTS8, KEAP1, SENP3, CDK4, ULBP2, PRKAG3, CEP72, LARS1, OAT, ADA2, PTGDR, FKBP1B, BOLA3, SDC4, CHGB, SLC39A8, SEMG1, SF3B1, NDUFB10, IL7, SNAP29, CROT, NAGA, PI4KA, XYLT2, TNIK, TPK1, GGT7, NDUFA12, SOCS1, ADAMTSL4, GPR20, CHADL, NEK11, CPD, SDS, VAMP8, TACR2, MARK4, CHD4, GLP1R, POLA2, SLC7A11, MME, APH1B, SRD5A1, SAG, CYP21A2, NOTCH1, KLHL29, PROK2, DDAH1, PLCG2, ABAT, DGCR6, CHEK2, MTRF1L, TLR5, F2RL3, MERTK, MTF1, TNNT1, GSTT1, NUP62, CD164, DEGS1, ACTN4, ABCC3, UBR1, NEK3, PIGM, CASP4, KCNE1, STK31, CYP2U1, ITGB5, GZMA, NEDD4L, ATP2C1, CTPS1, ITGB1, FKBP1A, GANC, CTSS, MAPK3, COL9A2, PIN1, OCLN, NDUFV3, CISD1, ALOX5, PNP, DCLK2, PRSS36, BIRC7, SLC29A3, METAP1D, ICMT, MFAP1, PDE7B, SLC41A2, HTT, SLC22A16, PMVK, COL5A1, ZAP70, LMO2, CBR1, CRTC1, EREG, CCNH, FXYD2, PTCH1, DERL1, IK, LNPEP, CD3G, KLK14, IDO2, H1-2, CRAT, KCNT1, CHKA, TPBG, TTL, SLCO4A1, TNFAIP3, HRAS, DTNBP1, FZD6, SMN2, RPS6KB1, SPACA3, AK4, RARG, KHSRP, DPP4, PGP, ALOX12, NUP107, GGT1, FGF2, BLM, CLCN1, CAPZA1, P2RY14, FLT1, TTK, HLA-DRA, IL17RA, AURKB, NDUFAB1, LPL, CDK2, CRKL, PADI2, CRABP2, SLC22A3, ALPL, GRK7, ALOX5AP, STYK1, PSMD8, SLC47A1, TREM1, FCAR, AMPD3, IFIT2, COL24A1, PAX8, SLC4A1, LILRB5, SOS1, FUCA1, ERCC4, THSD1, SIRT3, LY86, SMARCB1, NDUFB7, PARG, IFIT1, FABP3, HDAC3, COL10A1, MANBA, PPP2R5D, CDH2, CACNA2D2, PPP1CA, FKBP2, LRRN3, EMID1, FGR, COL23A1, IL11RA, UCHL1, NMB, CXCL16, TACSTD2, CBLN3, RECQL, CD177, SRPK1, NFE2, RPS6KL1, XPNPEP3, LAIR1, SERPINH1, CD46, GUCY2C, LRRC17, NCOA1, TGFA, DCAF4, ST3GAL2, ITGA7, CD70, ACP5, CDK12, RPS6KA1, MMP25, DPYSL2, APC, ERRFI1, TARS1, ETV5, CORO7, PTK2, ITGB2, TDP2, TUBA4A, PSEN1, SLC3A2, UBA2, IRS1, FZD8, ADAMTS13, POMC, OLFML1, CCR7, INPPL1, SMARCA2, CAPZA2, HLA-DQB1, AKT1, RPS2, PRKCD, PRKCI, TUBB, NDUFA8, CD164L2, RAD21, ECT2L, CARD9, NAAA, PSMB8, PSMA7, PDCD1LG2, PSMB3, PARD3B, NOS1AP, SRSF10, IKBKB, PERP, VPS37A, ABL1, QDPR, UNC13D, LPAR5, SMG1, APOBEC3F, TSC1, SERPINA1, EPM2A, PCSK7, RICTOR, ZFP36L2, SLC28A3, CHURC1, PDHX, CACNA2D3, ITGA4, NPEPL1, BLVRB, DGAT1, COL6A2, TUBA1C, SAMHD1, AGRN, FNDC5, KLF5, CXCL10, ITGA2, CDK15, LDHB, HERC2, CD44, INPP1, CDKN1B, NBEA, IL24, NDUFB1, LTB, SLC29A1, UST, TRPV6, LY9, PARP2, H3C2, CXCR5, PLIN2, CBLB, NBN, UTS2, CHST10, CCNK, TNFRSF4, NRP1, NOS3, GAK, GPX2, PEMT, JAK1, PROC, IL23R, TUBA1B, GLI1, TGM1, BPI, PTPRN, HSD17B14, PRKD2, BRPF3, ALDH3B1, C1QTNF6, GPR171, DEFA3, PVR, CCL28, TRIB2, CYB5R2, ORM2, ATF3, MMP9, IGF2BP2, MAST4, CCL2, PSMB6, EIF3A, CD38, CD79B, TGFB3, CD300LF, SNAP23, DYRK1A, EPHA10, ALDH6A1, TMSB10, FBLN2, ITGAX, ESRRA, SGMS2, METAP2, CHRNA10, JUN, INSIG2, HBEGF, IRF3, ADCY6, POLI, SH2B3, ITPR1, CDK6, ILF3, ADH5, GPX3, XPO1, LTB4R2, EZH2, MSR1, CCL5, CLNK, TSSK4, KCNK6, CLCN7, GPR83, LIMK2, PRMT6, ATAD5, GJB6, PLA2G6, FCGR1A, CHN2, PLAT, TSG101, NELL2, PRRC2A, PTPRC, CXCL1, SLC6A13, MT1F, MUC1, NR6A1, STK32C, ERN1, DDIT4, CD22, SGSH, TLR10, MR1, PDGFB, NDFIP1, CYTH2, XCL1, CASP3, CAV1, CSNK2A1, CNR2, P2RY6, RUNX2, DLK1, CRTAM, FFAR2, TNKS, DYRK4, KLHL7, PTGS2, NDUFB5, DROSHA, PDE9A, APH1A, PPOX, FAT4, TXNDC11, PTPN4, UCHL5, HSPA4, QSOX1, NRG1, P2RX1, SIK3, TEX14, STAT1, IGLL1, THBS3, STK40, HLA-DRB1, CSF1R, EVI2B, LRP8, PCNA, NCOR2, OLFML2B, FANCD2, THBD, GNRH1, SERPING1, TAOK3, GYPC, CLEC11A, GPR146, AKAP13, CLOCK, PLA2G2C, KLHL23, KCNS1, TAB1, MLYCD, HTRA4, PLBD2, FZD1, VAV1, NDUFAF4, AKR1C3, CD59, GPR161, ROCK2, NOD1, STAT6, PCSK6, RBBP9, SERPINI1, PGM1, VPREB1, MALT1, AIMP1, ACY3, PRKCZ, GPR84, KRAS, NUDT15, BTN3A2, USP7, KIR3DL1, SLFN11, ICA1, SLC39A6, ALDH1A2, CA14, IPO13, RARA, SLC9A1, SPHK1, CTSK, COL7A1, ITGA9, NCAM1, TP73, SLC5A2, TLR6, HEBP1, WDR5, REG4, VIT, CHST2, XPC, CYSLTR2, SPON2, PLA2G12A, PHKG2, COL6A1, SMC3, PSMB4, FKBP9, GPR55, OMG, KCNQ1, CHIT1, FLT3LG, ABCA5, APOBEC3A, TLR3, SQSTM1, COQ8B, JAML, ITGA1, FMO5, GNLY, PTGFR, GPR132, RCE1, CD28, CDK20, SETD4, ETS2, THBS4, SERPINF2, FASLG, GSTZ1, KCNH2, GANAB, GLIPR1, CD96, SLC30A9, SF3B2, CD200, DYRK1B, HOXA9, SMAD4, EMILIN2, PLK1, PI4K2B, VEGFB, RHCE, DHRS4, MSH2, IL6ST, CXCR1, IRF1, CTRC, KLHL26, CD244, IGF1R, KCNK17, GRIN2D, ROCK1, USP14, RAB35, CDK18, PSMD11, CDC5L, NEK7, HIPK2, STK4, MYT1L, GUCY2D, CYP17A1, PSME1, VDAC2, PRDX1, PCYOX1, H3C6, SRM, TESK2, CBFB, MMP14, PIM1, HGF, KLHL6, SLC12A3, SLC12A7, AURKA, PSAP, MUC6, FOLR3, ICAM1, RET, NRP2, KCNB1, PPP1R13L, CXCR2, UTRN, GRK4, MMEL1, TM4SF1, GPM6A, MYBPC3, GDF10, PSMB11, NELFCD, VRK2, P3H1, DES, SGPL1, GPX1, CALM3, TCN2, SLAMF8, NT5C2, GSK3B, IGFBP7, GSTA4, SAMD3, NDUFA9, APAF1, SKIC3, STK38L, CAMKK1, MAP2, OLFML2A, PTPN13, EGLN1, MAPKAPK2, SV2A, PDE6G, GEM, NUCB1, PAK1, UBE2I, PKD2L2, MICU1, LYPD5, ADGRE2, CD2, DHCR7, KRT18, PCOLCE, TESK1, RAC2, SLC6A9, RYR1, POGLUT1, PIK3IP1, PABPC1, SIRT5, PLA2G15, COL5A2, SQLE, IFNAR2, GLUL, TRPM4, RAPGEF5, SLC9A3, ADGRL1, ADAM28, IL34, CACNA1A, TNK1, APOBEC3G, DHRS1, NUP50, ALDH7A1, TRPC6, MS4A1, SIRT2, CNGA4, CMTM8, MAPK8, DNPEP, FGF9, RRP1B, GYPE, F2RL1, NR3C1, ATP2A1, C4A, TNFRSF19, KLK1, SLC31A1, NLRP1, SOAT2, NEDD8, VNN1, SLC39A14, HNMT, PPM1B, CACNA1D, STK24, RNPEP, IFNL1, METTL21A, BST1, PODN, CTSH, KIF11, HDGF, TAF1A, WNT16, PRP4K, PDE6B, STK17A, ABCB8, COXFA4, CKM, PSMD6, TOR2A, COL8A2, B2M, GRAMD1B, ALDH8A1, TPSD1, SMPD2, WNT3, MAP3K10, ATG4B, FCGBP, BMPR2, HYAL3, TNF, TLE3, CDK9, F7, KRT10, BOLA1, USP47, FECH, CLSTN1, POLH, GRIK4, STX1B, KLHL5, PRKAR2B, PHKG1, THRA, HSP90B1, SCN3A, RNF8, FST, DCK, CCNG1, CTDSP1, ITPKA, ERCC1, CYP4B1, GPR27, GJC2, PLK2, NDUFS1, ABI3BP, SLAMF7, GALNT1, LGALS8, MT2A, MELTF, AQP1, KLC3, ACVRL1, SFTPB, CYP2R1, TCN1, TNFRSF25, C5, STK38, ACVR1, ATIC, PTGES2, PSMD7, ULK4, TNFSF4, BST2, RGS5, KLHL32, PLD1, NDUFC1, SLC12A9, PIK3C2B, CD86, PRMT7, CNTNAP3, SRC, CCR10, ACP1, CTH, CEL, TNFRSF1B, SRPRB, WRN, XBP1, ANKK1, TPH1, CRTC2, AKR1A1, AKR1C4, TNFAIP2, ATM, PTGES3, NCOA2, GDF11, KDM4A, IKBKE, IL21R, PTK6, ST13, KLHL9, CD33, IL32, CORIN, TGFBR1, YY1, RNF112, ARF6, CHRNE, GNA13, PI16, MSH5, STX1A, TNNC1, CD320, NEK9, UGT2B11, PDCD1, GUSB, FABP5, TRPM6, COL26A1, SERPINF1, ANO2, ANXA2, GFM1, KLRK1, RPA1, P2RX6, NDUFAF3, FLCN, METRN, PMP22, PDE6D, GPR3, KCNN3, IGSF11, KCNMB1, UBC, PTGIR, SLC19A1, CLC, BCL2L2, CADM2, RTKN2, AIP, PSMD2, CD151, SIK1, LPAR6, COL4A1, HS3ST1, RORC, CLCF1, EED, APOD, RIPK1, NFIB, SIGLEC10, FPR2, MTOR, MPZL3, OGA, CAPNS1, NBL1, COL9A3, CRBN, LIG3, HPD, CELSR2, SRSF2, MOB3B, MAFB, PRF1, ENPP3, CTNNB1, GIPR, SLC26A8, H1-0, SLC15A4, PTPN7, NFKBIL1, SLC6A6, DHRS7, GABBR1, KLB, GBA1, XRCC1, TLR4, DKK2, RAB5A, CUL4A, ENTPD1, CD37, ATP2A2, DAG1, LGALS1, HTR6, RFK, PTPRF, EPHA1, CD207, KLRB1, EML4, RAMP1, UCP2, LMAN1, AGRP, NUAK2, CD274, AHR, EPOR, DNMT1, PDIA3, KBTBD2, LMTK3, SP1, MPI, SELP, GSR, PSMB1, FZD2, COL5A3, CXCL9, GPR135, CD200R1, CD69, ARSB, PTGDS, TAPBPL, CPM, DUSP1, PSMC2, CXCL5, SLC6A12, DNAJB1, CDKN1C, PIK3C3, METAP1, LTB4R, GRIN3A, CREB1, GH1, EHMT1, CATSPER1, SCGB3A2, GALE, CYP2S1, IL7R, TTBK2, NCR3, EZH1, SCN5A, NUAK1, NUDT1, EPHB2, ADAM9, GALNS, GADD45A, DBI, MMP15, CBX1, MAP4K2, NID1, GGCX, ADGRG3, IL31RA, DPEP2, PSMD4, DDRGK1, MAP3K2, STK17B, PIGF, SEMA3C, ADRA2A, HLA-DRB5, SMARCA4, SIGLEC6, GLS, SPTLC3, LOXL3, RASGRP3, PSPH, IGF2R, TNFAIP6, POLE, TNFRSF10A, BIRC2, MGST1, ICOS, PIP5K1C, CDKN3, ANTXR2, FOXO1, LIMK1, PICALM, RHEB, XCL2, ASIC1, FAM20A, IL6, FHIT, TNFRSF17, IRS2, SLC5A10, GP6, EPHB1, MAP3K4, IL15RA, CRELD2, RIPK3, GGPS1, ISG15, UGT8, PBRM1, SLC22A4, SOD2, NECTIN2, ARSA, CDKL1, TPCN2, ENDOU, GBP6, UBA3, PROS1, EZR, PMS2, CRMP1, CD27, TAC3, ADCY9, SLC14A1, CNGA1, GPA33, SGMS1, SDHB, CHEK1, SIRPG, AANAT, PIK3CG, SOAT1, IGLL5, BRD2, IL1R1, HSPB1, CD52, H1-4, PPCDC, STK3, LILRA1, LSS, MC1R, SENP2, TNFRSF18, SLC38A1, PGF, CUBN, FGFR2, VAMP1, MBD4, SERPINC1, CD5, NR3C2, RARB, PRSS1, TMED10, SULT2B1, TNFSF10, WFIKKN1, TAFA1, SLC7A7, CD82, BACE1, MAPK1, ITIH2, ATP1B1, MMP11, P2RX5, MYD88, UPP1, CD101, PASK, KAT2B, FZD5, PSENEN, CDK10, KCNG1, HIF1A, SLC11A2, ESR2, OXTR, TNFSF8, KIR2DL3, HSD3B7, SLC1A5, NR4A2, CYBA, KAT5, MAPK6, PTP4A1, NTNG1, MLC1, GATA2, TIGIT, SCN4A, TMEM97, RHBDF2, LAMB3, AK2, TPSAB1, CST7, KSR1, VCAM1, TIMP3, IL18R1, CSMD1, H6PD, APOA2, CAMK2G, ACSS3, F10, FASN, NECTIN1, CYB5R3, CDK13, AMACR, VCAN, PRSS3, FGFR1, KLRC1, GAN, CLCN2, LTA, IGF2, GPR68, XRCC3, BPNT1, GPR153, MAP3K9, TYMP, GCH1, CD300C, SLC11A1, SERPINE1, SIGLEC5, LPAR3, LANCL2, REV3L, PDE4A, FFAR4, SLCO4C1, ADAMTS10, SPOCK1, SGCA, HLA-B, BTLA, NEK1, ATF4, ADK, RAD54L, NEK8, CR1L, FOLR2, TBC1D1, BRD1, LCN8, PLAUR, CPT1B, FAS, SSRP1, BMPR1A, PKD2L1, CPT1A, PRMT5, MAP3K1, TLR9, FGFR1OP2, CDH13, PPIB, NCEH1, HILPDA, CD247, NDUFS2, IMPDH1, ST14, EIF2S1, SLC29A2, TRPV5, SLC16A3, LGALS9, DCT, CDK3, IGFALS, SPECC1L, JUND, PTPRJ, PTGS1, U2AF1, SLC6A20, CDKN2A, GJA4, CHRNA2, ITPKC, PTH2R, ACADM, CDA, TUBA1A, STK32B, GPR75, IGSF8, MCL1, CCL23, ST3GAL3, ALOX15, TMEM9B, SPEG, BPHL, GRK3, GSN, DEAF1, VIPR1, PRKG2, CELSR3, TXNRD1, COCH, STX11, PPARD, TLR2, CD9, UQCR10, STK33, VEGFA, PLAU, RASA1, SLCO5A1, NQO2, UBE2D1, BMP2, HMOX2, CEACAM6, IL18, MEX3C, TRPM7, BAZ2A, PDE6C, PSMD3, TNNI2, PAOX, CACNA1H, COLQ, SIGLEC11, MPL, PSMB5, CILP, CST3, KCNQ5, PDE4D, FGFBP2, CHUK, PLA2G7, CCL3L1, VSIR, PRKAG2, EMC10, ZDHHC7, NCR1, GJB5, CACNA1C, TUFT1, ADRB2, GABRR2, PPID, MMP28, CD180, FADD, CASP2, IPO11, RAF1, LTF, LRP1, SLC12A1, ASXL1, CD300A, EEF2, MARCKSL1, PLXNB1, ATG5, GPD2, RAB27A, BTNL8, TWSG1, MPHOSPH8, SHMT1, COPA, ULK3, L3MBTL1, LYN, INVS, CDK5R1, QSOX2, ERBB2, VWF, PAK4, NDUFA2, IL18RAP, UQCRB, LDLR, ACRBP, GABRD, MIF, EPHB6, CTSE, BRD9, PPME1, FCRL6, ESYT2, TPP2, ACTG1, TNFRSF11A, PIGT, NDUFA6, EIF5A, GPR25, TBXA2R, TUBB2B, INPP5A, ADRB1, NR1H2, NFE2L2, CACNA1I, PDGFD, MAG, STIM2, SHISA2, ZMAT4, TGFB2, KDM5B, NDUFS4, HCAR2, KMO, SNW1, FCGR2B, SLC12A2, NEK10, PPA2, ATP6V1B2, ALDH5A1, SNCA, NAXE, CHI3L2, ADM, TSPO, SCGB1C1, NOD2, BCAR3, FER, MINK1, GFPT1, HNF1A, OGDH, LAMA2, S100A9, CCR5, PGD, ADAM8, KAT2A, PIK3R6, GRN, SOD1, CD1D, POLB, AKR7A2, STK11, NFKBIA, VMO1, AXIN1, CSNK1A1L, TULP2, KLHL18, ACYP2, RB1, KCNK5, MAP4K1, NISCH, GPR18, SLC8A3, ORM1, SIGLEC9, SLC18A2, ADORA2B, TP53, ST3GAL4, H3C4, HSD17B7, SAMD1, GM2A, PKN1, EIF4G1, KLHL36, XPNPEP1, CD7, ITGAL, HK1, TNFSF14, CX3CR1, ADAMTS1, TK1, DNAJB11, ERBB3, GSTCD, PDE8B, DDO, LIPH, BMP4, TRPM2, RANBP2, CCR8, CDK11B, FCRL2, SCPEP1, SFTPD, PON2, FBXW7, PDGFC, PDGFA, TYMS, CKLF, GRIK1, SLC22A1, RGS16, FAAH, ECM1, PDHB, IPO9, LY75, MITF, NDUFS6, ERCC6, RGMA, CD6, ARID1A, ANXA5, GNL3, SUFU, CD209, INSL3, POLR2A, ME1, NAE1, PRKAB1, PIGK, RSPO4, FCGR2A, PPP3CC, SECTM1, GNPTG, AKT2, PKD2, TUBD1, ITK, CHI3L1, SPX, DRAM1, CLU, IPO4, FARP2, MAP2K5, PRR4, ACAT1, GART, EIF4E, CAT, SDC2, DTYMK, SCD, FTH1, CRTAP, GALNT14, KARS1, H3-3B, MMRN1, MYLIP, HMGCS1, B4GALT1, APLF, TAC4, ASIC3, QPCT, AXL, UPK3A, TUBB6, RABGAP1L, PAK6, SLC29A4, SIK2, HSPA8, QPRT, STAG3, ADAMTS17, PSMA6, EGF, NT5C, NDUFB9, SLC5A9, BRAF, APRT, CD34, IFNGR2, CDKN2B, ACKR1, IL17RE, LIPE, PINK1, OVCH1, WNK2, COXFA4L2, COL4A2, CCN2, PTK7, HVCN1, GCK, SREBF1, FAM177A1, ACP3, LAD1, STK39, OLFM4, CD63, SPTBN1, RASGRP1, ITGAM, RACGAP1, RXRA, GYPA, ADORA3, BMP8B, PSMC3, GSTO1, CYP4F12, PRKAB2, MMRN2, SLC17A9, ADAMDEC1, SMPD1, MATN2, EIF2AK2, HSPE1, SARAF, ITM2B, PPIA, CALM2, BRPF1, ENOSF1, CTSB, ERP29, GZMH, TXNDC12, CAPN2, FSCN1, NDUFA7, IARS1, CRHR2, EGR2, DOCK10, PPIL3, BMP6, LIPM, SGK3, ZP3, ADHFE1, S100A10, DHCR24, VSTM1, COL1A1, PSMA2, GFOD2, CSNK1G2, COL11A2, LRRK1, GBA2, DCBLD1, CYP46A1, BACH1, NKTR, MAP4K5, CCR6, ALDH9A1, CBR3, TXN2, AHCY, ACVR2B, TTN, ALOX15B, TPMT, ERBIN, DYRK2, TRPV1, EDN3, EMP1, VAMP2, PSMD5, ETV6, SIRPA, ANXA1, ADAM17, GLO1, IL1R2, SLC2A1, MSH6, FSTL4, SERPINB10, TRAF3IP2, PDCD4, CCL8, SLC5A11, PPWD1, LAG3, TET2, KIR2DL4, ERCC3, ADGRE3, TSSK6, IRAK4, ACADSB, FAM178B, CES1, TNFRSF8, PTX3, RAD50, LAMC1, IGFBP6, P2RX4, KALRN, PIP5K1A, NAPEPLD, CTSA, IRAK2, AGA, CHST13, SLC7A5, CYP2J2, CYP11A1, CCNA1, LYG1, CTLA4, PPARA, HES1, BAMBI, IL10RB, UCHL3, LAMC3, CCL25, EIF4A1, AMD1, ELOVL6, SFN, IL10, GPR162, TXNRD3, CAST, PXDNL, MYH7B, ERAP2, RNASEH1, LRPAP1, ATP1B3, BARD1, WEE1, CASP9, EHMT2, IL18BP, ROR1, BCL6, DUSP3, PRKAA1, KCNJ10, BMP8A, LILRA4, MLH1, COL15A1, ESAM, KDM3A, FBLN7, KLHL21, LPAR1, OVGP1, PTPRG, GSTO2, ATXN2, GRIN3B, MFNG, PDE1B, SLC22A14, MAP4K4, GP5, TRIO, FKBP4, NUDT7, GPR15, FCRL3, ABCC4, GALT, FBP1, ATP2C2, CDK11A, TAGLN, C4BPA, ACAT2, FCGR2C, IL1B, PARP4, NDUFB6, AFG2A, STK25, BAG6, PRKCH, PGLYRP1, GRIK3, CD1A, BLVRA, HCAR1, TASP1, SLC16A1, ABCA7, GTF2B, GLCCI1, CA11, CHRNB2, NOG, TOLLIP, SH2B1, WNT7A, DPP9, HDAC1, KCNK7, CD48, KL, DAPK2, RYR2, TEX10, CXCR6, FPGS, KCNK13, SLC22A15, NTSR1, SENP1, F13A1, ADRM1, RNASE1, CALY, ABCG1, LACTB, CYP4F3, CPXM1, GGCT, LAMP3, XYLT1, RAD51, GPR17, TOR1A, CRISPLD2, DAGLA, UBE2N, ROR2, KIR3DL2, PCYT1A, PVALB, IDH2, PHOSPHO1, ANGPT2, UQCC3, NRAS, PAPOLA, TM2D1, CDK8, CNR1, CAD, PXN, FIP1L1, PRSS33, IGFBP3, TFRC, HEMK2, KISS1R, MKNK2, BAD, CGREF1, PIK3CD, SFRP5, CCND3, PTPN11, S1PR1, PARP1, DHFR2, RNASET2, AGER, PI3, ABCC6, FURIN, SRI, TFPI, ANG, FSTL1, RNASE3, PMEL, COQ8A, TPO, IL17RB, DDR1, VASH1, DSP, EIF2AK3, EP300, IFITM1, EXTL2, ABCB4, MAST3, CD302, DPP7, PPIL6, PIM3, LPIN1, CHD1, NTN1, PRDX5, GNA11, CACNG8, BMP2K, SLAMF1, GALNT2, BAK1, VAC14, SETD2, ITPA, PEBP1, ALG10, RAD52, CCNA2, ENGASE, LGALS3, TNFRSF21, TNRC6A, APP, CMPK1, KCNA6, GALK1, NDUFA5, NECTIN3, CDKN1A, DMKN, CTSC, DCPS, NFATC2, HDAC11, TMPRSS6, FLI1, GHRL, GNAS, CDKAL1, CDKL3, VDAC1, PEAR1, CAPG, PRSS53, PRKG1, IL2RA, TREML4, POU5F1, DHFR, BRSK1, HPGDS, TUBE1, HRH4, KCNQ4, SFRP1, CYTL1, SCD5, SLC5A6, MOCS1, KLHL25, IFI27, YWHAE, HIPK3, DFFB, IL2RB, RPS6KA5, NDUFA10, SIAE, MINPP1, HIPK1, PLGLB1, P2RY2, L3MBTL3, HFE, GFAP, NDUFA13, SCG5, TNFSF13, MGLL, OPN1SW, PSMB7, PPIH, GPC2, JAG1, KIR2DL1, RTN4RL1, CRY1, ASGR1, FCGR3A, XCR1, CA8, NR1D1, ENG, ILKAP, GRK6, PSMD1, GSTM3, SRGN, SELL, F5, STMN1, MYO1H, IRF2, SMOX, CDK14, GSTP1, FFAR3, PDE6H, ZNF100, ADO, GUCY1A1, BRD7, MAPK7, CNPY4, PPAT, TBXAS1, PSMB9, GATM, CSNK1G1, CDS1, PLA2G4A, PPIG, DBH, TNFRSF10D, CXCL8, HMBS, HK2, TUSC2, MAT2A, NLRP3, MMP19, IDE, PLK3, SSTR3, SCAP, CSNK1G3, NODAL, TUB, SIDT2, SPINT2, C6orf120, MGAT2, PPP5C, OLR1, EFNA1, HEXA, ALDH4A1, FAM3C, COL4A4, PRKCQ, NUCB2, LAMA5, TLK1, RPS6KA2, CRY2, TSHZ2, MDM4, TOP2B, CERKL, BCAT2, KDSR, IDI1, SEMA6B, MDM2, GGT5, ATP10A, NR2C2, THRB, NUBPL, TK2, TNNT3, HPSE, FGD4, NAPSA, HLCS, CYP24A1, LILRA2, SGSM3, MAP3K5, BRD3, PANX1, MBNL1, DHX36, LIPA, KCNJ15, DDIT3, ANPEP, PIP4K2B, LGMN, EIF4H, TUBB4A, TIE1, FCRL1, IFNGR1, TNFSF12, SMPDL3B, CENPE, LOXL2, FBN2, CD40, KIR2DS4, TRIM24, HLA-DQA1, CACNG6, MCM8, FGFBP3, LAMB2, PTGES, LTBR, AHRR, RIOK2, HSPG2, SERPINE2, EPB41, ITIH4, STAT4, SULT1A2, ITGB3, PTGER4, GPR65, CCR3, GMNN, SMPDL3A, CCL4L2, PYGL, KDM5A, TPCN1, APEX1, PYGB, SUMF1, FGF17, LATS2, ASNS, SLC25A4, HPX, KYNU, DPP8, POLD1, UHMK1

Column: 41598_2025_96655_MOESM1_ESM.xlsx-S11-Table_S11_SNP_Information_Table_for_Genes_with_Statistically_Significant_Associations_in_the_Discovery_Phase_at_Different_LD_Thresholds; 41598_2025_96655_MOESM1_ESM.xlsx-S13-Table_S13_Comparison_of_MR_Results_under_three_different_LD_thresholds; 41598_2025_96655_MOESM1_ESM.xlsx-S15-Table_S15_Heterogeneity_and_Pleiotropy_test_for_significant_genes_in_the_discover_MR_analysis
Genes (25): P3H1, BPI, COL5A3, MMP14, ATG4B, LY9, ANPEP, KCNQ5, ASXL1, STAT6, SLC26A8, DHX36, MAP3K1, GNLY, PDGFB, TNFSF4, SERPINE2, ZNF211, TUBA1C, ZAP70, MAFB, XBP1, MBP, PPIA, TNXB

Column: 41598_2025_96655_MOESM1_ESM.xlsx-S12-Table_S12_MR_Results_for_Significant_Genes_Identified_in_the_Discovery_Phase_at_Different_LD_Thresholds
Genes (24): MAP3K1, LY9, COL5A3, ATG4B, TNXB, SLC26A8, MAFB, DHX36, PDGFB, KCNQ5, ZAP70, BPI, TNFSF4, STAT6, PPIA, MBP, XBP1, TUBA1C, ASXL1, GNLY, P3H1, MMP14, ZNF211, SERPINE2
